Paper: PMC10694919
Source: Rummagene, which extracts columns of genes from supplementary tables. Genes are given as human symbols even where the study used another organism, and not in the table's order.

Column: 12864_2023_9829_MOESM2_ESM.xlsx-Table_S2_Ferroptosis-related_ge-Gene_Symbol
Caption: (https://www.genecards.org) [17] was used to identify genes associated with ferroptosis. Supplementary Material (Additional file **2**)  Additional file 2: Table S2. Ferroptosis-related genes
Genes (631): CD44, PCBP2, DLD, ASXL1, BNC1, PDGFRB, BACH1, SREBF1, HELLS, WDR76, OTUB1, CCT4, YTHDF3, STOML2, NGLY1, KRAS, SLC39A7, ELAVL1, UBE2O, ACTC1, MYO9B, RPL7, NR1H4, ACTBL2, NFE2L2, TPM4, MYC, EWSR1, RNF182, HSPA9, WBP11, PKM, PCBP3, FBXW7, NFS1, PIM1, KHDRBS1, G0S2, FDFT1, TYRO3, TEX264, CASP8, SF3B1, CCT8, ALAS2, BSG, SRSF8, PTBP1, USP44, PDIA6, ERBB2, RELA, IGF2BP3, TMED8, PDIA4, DLST, HMGB1, TPM1, FABP4, ZFP36, SMG9, YWHAB, RBM10, OGT, ALKBH5, MYCN, PRKCSH, EGLN1, ABCB6, AIFM2, NGB, MYH10, PRDX2, COPE, TPD52L2, ALDH1L1, UBE2D3, SNRPA1, LPIN1, ZSCAN25, CCDC124, VDAC2, SNAI2, CBX3, TNFAIP3, TGFBR1, VAPB, DECR2, PARK7, KEAP1, PHKG2, EFTUD2, DPEP1, ACSL5, PRMT7, TGFB1, RPS6KB2, ANP32B, H2AX, GOT1, CUL4B, EP300, H1-2, SAT1, MYL12A, ATG16L1, ARMC5, NQO1, CNTNAP4, MTOR, HMGCR, AIFM1, GABPB1, ABCC5, H1-5, RPS3, SPARC, RPS27A, ID3, COPG2, BANF1, NFE2L1, CSRP2, TUBB4A, SIAH2, MITD1, SLC11A2, FHL2, WTAP, ABRAXAS2, ALDH1L2, PYM1, IL6, ECH1, NAP1L5, HTR1D, NAP1L4, MAP1LC3A, AR, CLTB, RTL1, G3BP1, ITGB8, CREB1, GSK3B, COPB1, FTMT, HPCAL1, DHX9, H2AC1, SOCS1, PRKAA2, RPS13, ATP5F1A, RACK1, CD82, GPD2, ATM, HNRNPC, RPL7A, TRPV4, NKAP, AHCY, RUVBL1, GOLGA4, BRAF, COPA, STEAP3, IDH2, RPS15, CEP290, PTEN, PSEN1, RPS12, EEF2, CISD1, COMMD10, LPIN2, GUCY1A1, H1-10, GCH1, PEBP1, NCOA4, ALDOA, QSOX1, TTBK2, SQSTM1, AKR1C3, ADIPOR1, GCLM, MDM4, MGST1, ALYREF, RUFY3, HMGN1, IGF2BP2, POLR2B, KBTBD3, POR, PRDX6, ALG3, LONP1, GPX2, RPL24, ABCB10, ANO6, VIM, PROM2, TFRC, YWHAG, MYL6B, RUFY1, TXNIP, CCT5, KRT6B, TBC1D5, CDH2, UBR2, CHMP6, DHODH, GRN, STYK1, CPS1, SLC3A2, ATP5F1B, DNAJC9, OTUD1, CBS, SLC39A14, RPS10, FZD7, ENO2, MIF, MAP4, CHMP1A, ALB, SSBP1, RPLP2, RPS6, ACVR1B, HP, RPL13A, KPNA2, H1-1, COPB2, ADCY10, DNAJB6, DCAF8, STK11, ALOX12B, ITIH3, GPX3, ISCA2, IREB2, GNAS, YTHDF2, TLR4, USP35, NOX4, GSTP1, WDR5, CTH, PRKCB, MEF2C, ETV4, SIRT1, SIRT3, KSR2, FH, SAT2, WWTR1, SNRPF, BMAL1, AURKA, HIF1A, DPP4, STAT3, FOXI2, KRT16, KRT18, NEDD4L, TUBA1A, PEDS1, GGT1, YTHDC2, SNCA, SEMA5A, H2AC21, SETDB1, KPNB1, CYB5R1, PCBP1, MAT2A, NET1, FOXI3, UFL1, RPLP0, TPM3, TRPV1, ARPC1A, HSPA5, ATP6V1E1, JUN, PLA2G6, SLC40A1, POLR2E, RPSA, PDK4, RPS4X, LPIN3, ACADSB, PANX1, PLXNA4, KRT19, FKBP3, HRNR, IDH1, ANXA2, CHAC1, ACSL6, ALOX15B, LTF, CCT3, PFN2, VDAC1, PHB1, RPL5, GSS, SF3B2, H1-4, MIOX, SLC25A31, RBMX, TUBA4B, BCAT2, SNRPD1, AKR1C2, RPS23, TNPO1, DUSP26, LCN2, ASAH2, HNRNPA2B1, CISD2, YY1, LTBP2, MCU, COPG1, ALOX12, PYCR1, DDR2, RPS7, EEF1A1, HUWE1, GDPD5, USP11, CAV1, PHGDH, C8orf76, BAP1, APOC1, PAQR3, LANCL2, FOXK1, PDIA3, HNRNPM, ASXL2, SHH, YWHAE, BECN1, GCN1, CHMP5, LGALS3, FADS2, HADHB, RBX1, TP53, ABCA4, SESN2, HADHA, TXNRD1, CFL1, ERH, SLC7A11, SNRPD2, PSMA1, SNRPA, ANP32A, FTL, CISD3, EIF4H, CHEK2, HNRNPD, ID1, CTSB, PTGS2, SNAP29, SPRR1A, STOM, AHCYL1, RNF113A, RB1CC1, COQ2, C1QBP, PRNP, FUS, TFAP2A, HMOX1, XRCC6, TRIM28, SCGB1D2, SMARCA4, SIRT6, RIPK1, PCDHB14, ENO1, NOX1, MSRB3, MAPK1, MUC1, EMP1, GCLC, ELOC, MYH9, CKB, CDK14, LIFR, GNB3, FXR1, GPX4, CFTR, USP14, MAP1LC3B, TXNL1, YWHAZ, DNAJA1, DIAPH3, SOX2, RUVBL2, MDH2, KIAA1614, RPL10, LAMP2, CUL4A, FGFR4, DAZAP1, PSMD8, UCHL1, STING1, HCAR1, ACO1, YY2, BIRC5, EGFR, SP1, MDM2, DUT, ACTB, KRT14, UBA1, KLF2, MT1G, YAP1, SNU13, VDAC3, TNF, GALNT14, ANXA5, ALOX15, PRKAA1, NFKB1, RB1, ACSL3, EFEMP1, PIR, GJA1, SNRPC, SKP2, CYGB, CA9, ALOX5, CCT6A, FTH1, HCFC1, HNRNPA3, RPA2, KDM3B, BNIP3L, VAPA, SPHK1, H1-3, SQLE, MAGED2, STUB1, PGK1, SLC1A5, ATF4, GNB1, PDCD1, DDB1, HSPB1, CDC25A, HLF, METTL14, SPI1, GFRA1, LDHA, GSTZ1, KAT5, NEDD4, MAP1LC3C, ITGA6, SLIRP, SCD, FOXK2, ATF6, CDKN2A, YBX1, PRC1, SMC3, PSME1, HDDC3, MUC20, EIF4A1, YME1L1, CCL5, NOLC1, LPCAT3, RPL26, GLS2, ATG7, TF, RBMS1, ANXA1, ANXA4, FXN, HCFC2, HNRNPA1, SLC38A1, RPL34, TIGAR, C19orf12, CBX5, RBBP7, MAP3K5, MUC16, ATG5, RBBP4, CIAO1, CAD, RPL15, EPAS1, ATF3, PKN2, SLC25A10, NAP1L1, TGFB2, LDHB, HSPA8, FASN, BNIP3, RPS3A, PDSS2, VCP, RCN2, NPM1, HILPDA, ACSL1, DKK1, PRDX1, ARCN1, RPL36A, DPYSL2, ME1, HNRNPL, KDM4A, NACA, FABP1, FBLN1, FOXO1, JAM3, HAT1, CYBB, TRIM7, FOXC1, FAM120A, PLIN2, ESR1, XRCC5, HAMP, FPR2, OTUD6A, FSCN1, TRIM26, CNBP, PROK2, BEX1, RHOT1, LASP1, DECR1, KLHDC2, PCMT1, CIRBP, FAT1, ERCC6, DNAJA2, KDM5C, GPI, AKR1C1, RETREG1, RPL30, SOX15, RPS2, CTSZ, PCNA, CIAO2A, RPL38, CARS1, ACSL4, FANCD2, COPZ1, NF2, CUL9, CP, ANKHD1, NDUFS7, SLC39A8, LRPPRC, HSP90B1, NOTCH2, PRPF8
